Paper: PMC8994399
Source: Rummagene, which extracts columns of genes from supplementary tables. Genes are given as human symbols even where the study used another organism, and not in the table's order.

Column: 12891_2022_5266_MOESM1_ESM.docx-0-Target_Gene
Caption: to predict that miR-455a-3p might target binding mRNAs, including miRTarBase and miRDB (Supplement Table **1**)  Additional file 1
Genes (111): ACTB ADGRL2 AGL AGO1 AP1B1 ATP6AP1 BAIAP2 BCL2L12 BMPR1A BPTF BRD4 BTF3 CAD CDC45 CDKN2A CISD2 CLSTN1 COL3A1 CRIM1 CUX1 DAZAP2 DDX55 DYNC1H1 DYRK1B EEF1A1 EIF2B2 EIF3D EIF4G1 ELOVL1 EPHA7 ERI3 EVC FDX1 GALM GBA2 GIGYF2 H1-4 H2BC5 H3C15 HERC1 HMGN2 HNRNPC HSDL1 HSP90AB1 HYOU1 INTS10 INTS4 KPNB1 LIMD1 LRP11 LYRM1 LZIC MAEA MAP1B MAPRE2 MGRN1 MT-ND1 MT-ND4 MTFR1 N4BP2L2 NDUFS7 NISCH NPTN NT5DC2 PFKP PGM3 PGRMC1 PLEKHM2 POLR2B PPIA PRPF40A PTEN PTPRF PWP2 RAD23A RANBP3 RHOC RNF216 RPL8 RPS15A RPS2 RPS27 RPS5 RRP1B RRP7A SAT1 SCD SHCBP1 SIN3A SLC4A2 SON SRM SRRM2 STX16 SYNGR2 TFE3 TMEM115 TNRC18 TOR1AIP2 TSC22D4 U2AF2 USP10 USP5 UTP4 UTRN VPS4A WBP2 WRAP53 XPR1 YRDC YWHAZ
